Gene lists read by software from the paper's tables and supplementary files (Rummagene). Names were converted to human gene symbols, whatever the organism studied; row order is not kept.

Genes (447): CORO1B, PRDX6, PPP1R3C, ZNF563, SAAL1, ZNF503, FSBP, GNG5, ZDHHC9, MALT1, ZNF813, FDFT1, TXNIP, RALBP1, PRDX5, TRIB1, SERF1B, SCN4B, GAS2L1, SELENBP1, CLDN8, TLCD1, CNEP1R1, PPP2CB, RIMBP3C, RAB6C, PIGH, AMACR, MAPK6, GCOM1, KLK4, ZNF613, CLGN, JUP, MPHOSPH10, NUDT9, ZNF761, MICOS10-NBL1, PARK7, SLC52A3, HCN3, CROT, FSTL1, SCAND3, KLK3, PRKACB, ELL2, TUBA4A, NSMCE4A, BEND4, TUBA3D, ENDOD1, GREB1, FHDC1, AMIGO2, USP54, AGR2, CSRP2, NR2F2, ZNF614, SLC36A4, STEAP4, RANBP2, ZNF615, TSPAN8, MARCKS, PACSIN1, ITM2A, PPP1R15A, ENPP5, ATP1A1, MXD1, VLDLR, HBEGF, COX5A, TRIB2, ICOSLG, SLC45A3, H1-3, F2RL1, HEMK2, C1orf21, CHPT1, CNDP2, TPD52, INTS10, GLUD1, ARRDC4, SDC4, ADAM9, CMC2, DEGS1, PLPBP, ALDH1A3, ARSG, MKNK2, CHKA, MGP, DEFB132, NDUFC1, ADO, DECR2, ATRNL1, STEAP2, SLC36A1, FZD8, PLPP6, RIPK4, TPRN, CDR2L, ERRFI1, GTF3C6, ARL6IP1, SERF1A, FAM43A, OVOL1, SOX9, HMGXB3, PGAP6, F3, PFKFB2, SLC19A2, RAP2B, C1orf115, UGCG, OTULINL, TRPM8, ST6GALNAC1, KIF22, RIMBP3B, GCFC2, RFC3, POU5F1, PIGY, LIMS3, FAM110B, DNM1L, SGK1, SIRAL1, COPRS, CLIC1, DERL2, IRF2BPL, CYP51A1, OTUD7B, ZNF525, BCAR3, NLGN2, B3GALNT2, PKP1, MRPL28, IL20RA, ZNF189, RPF2, SIK1, GNAI1, SLC16A6, RFESD, NBL1, CDC7, TAF1D, NDRG1, HMGCS1, VASN, PM20D2, LRATD1, HERC3, CFAP20, LCP1, RHOU, WIPI1, TBC1D8, TIPARP, SPDEF, NISCH, MME, UAP1, DIRAS2, LRCH1, NEK3, RNF11, CCNG2, MPC2, H3C3, MZB1, CHRNA2, RGMB, ZNF628, IHH, FZD5, BCL6, TOR1B, AKAP7, ERN1, PRICKLE4, CA12, REXO2, SMOX, FAM222A, ODC1, SAMD13, CNPPD1, IQCN, IDH1, CDC42EP2, SLC7A2, LMO7, KCNG3, CXADR, AGR3, CEBPD, ANG, NHLH2, TIGD6, PEX2, FKBP4, GRHL2, FDPS, ANKRD29, TRAF4, CDCA7L, ZNF577, ECI2, PDK4, RELB, RDH10, SLC35F2, TUT7, KNSTRN, GRHL1, GADD45G, RAB20, IRX5, DUSP1, TSKU, RNASE4, PYURF, ACAT2, ADPRM, WDFY1, TMPRSS2, CITED2, ZNF649, ENTREP3, SALL4, ERAP2, PHF6, CGRRF1, AVIL, LDLRAD4, LIMS1, GRB7, C1QTNF8, CBLC, C1orf116, MAP9, CHSY1, CYP2U1, NFKBIA, BKGD, GPCPD1, RAMAC, FAAH, NECTIN3, ASRGL1, KLF5, MTMR9, CISH, PDCD4, RAD54B, ACSL3, NEURL3, ANKMY2, GATA2, MAFB, LAMC1, SLC3A1, ACTR8, AP1B1, SSX2IP, KLHL31, ZNF775, FAM53B, PLK2, STEAP1, MAP1B, SLC25A1, CDC42EP3, HS3ST1, IMP3, PPP1CB, NKX3-1, PDLIM3, FGD4, ARMC12, MICAL2, B2M, KLHL17, KIF20A, ALDH1A1, CRISP3, LURAP1L, LDLR, ZC3H12A, PITPNB, RAB6D, NAPA, GRPR, AGPAT5, INSYN2B, ADARB2, CSK, MCEE, EAF2, FKBP5, MYZAP, ATOH8, TRIM35, RUSC1, SLC25A37, PRR15L, DSTN, DDIT4, ZNF350, KRT8, GALNT3, IGFBP1, TM9SF3, TMCC3, CKB, ZCRB1, CYP1A1, TLR3, TSPAN13, SQLE, NFIL3, C2orf76, RAP1GAP, AKR1C3, BCL3, DNAJA1, NSMAF, KLHL36, RFX6, RIPK2, PIKFYVE, PWWP3B, BHLHE40, HYLS1, PHF19, MBOAT2, RCBTB1, SEMA3C, SLC15A2, FOSB, YOD1, EDEM1, ZBTB16, H4C16, SMAD7, TOB2, HSD17B7, MEAF6, ZBTB10, SLC26A2, F5, SCD, LAG3, PTPN9, KLF6, UGDH, INSIG1, TSC22D4, ZNF792, SIM2, SWT1, HLA-DMB, KLF10, ZNF18, DBI, AMOTL1, AMD1, NME4, PMEPA1, TDRKH, OTULIN, POLR2M, AEN, E2F8, SHROOM3, FOXN2, ZNF765, ZNF217, SIX4, IRX4, DNASE2B, PIK3AP1, GOLGA6L22, DHCR7, CYB5A, MYBPC1, MAPKAPK3, KCNN2, LPAR6, TNFAIP3, RBM45, RAB4A, NET1, PTGES, SLC18A1, PLPP1, NXPE3, SELENOP, CSRP1, ISX, MSMO1, FRK, C8orf33, CCDC117, BTG2, ELF3, CCDC86, MVK, ITPRIP, IRX3, IDH2, HOMER2, H2AJ, ANXA2, EDC3, ZFYVE19, SAP30, KCTD3, DDAH2, MAF, DPYSL3, EZR, KLK2, DYNLL1, LRIG1, ZNF22, PUS3, AP1S3, PLEKHF2, TSPYL4, ACSS2, POPDC1
Column: srep33510-s1.xls-30min_RPKM0_5_FC0_585_FDR0_01-Symbol
Caption: Supplementary Dataset 1

Genes (1636): PRDX1, STC2, PSMD5, PLA2G4F, LRFN1, NBPF9, C8orf33, SLC22A3, MKRN1, C1orf56, SESN3, TRIM25, GCC1, PRR15L, LMO4, NEO1, FARSA, CXXC5, CAMKV, SHROOM3, TIPARP, COMT, AGR2, SF3B1, FOXO3, SLC9A2, FAT1, GNA12, TNFRSF10B, POLR1B, LRRC4, UBE2G1, BMPR1A, ARG2, BTN3A3, MRPL12, ZNF610, SNTB2, BCL9L, IGFBP1, TBC1D2B, KLHL36, HYLS1, CDK5RAP2, AGFG2, TNFAIP3, VGF, HSPA4, ARRDC4, JAK1, DCUN1D1, SLC22A23, CALM2, RCAN3, ATE1, RASL10A, DAB2IP, CYP4F8, ICOSLG, RIMBP3C, ATXN10, ST14, SLC75A1, BCL6, LAD1, PAICS, ASAP3, MLPH, CISH, MAPKAPK3, BMF, RALBP1, DUSP1, SLC38A1, IPO4, MICOS10, FBXO7, AKAP7, ADAM9, FBXO21, TEAD1, NEK8, ZNF618, RNF43, DTX3L, CKAP2, PDS5B, COQ8A, UCK2, ACTL10, MCAM, POLR2M, SEPTIN11, HSF2, GPAT4, CAPZB, WNK1, TRIB1, TRIM35, ECI1, HYPK, EPS8L2, LRCH1, TXNDC16, AP3S1, B3GALNT2, TRAF3IP2, DNAJA4, RAB6C, PRR7, CYP27B1, CBR1, DDT, MIS18BP1, PRICKLE4, PRSS8, IGF1R, HOXA3, MT1E, MTHFD1L, STK39, CAMK1, ARL6IP1, SYTL2, FBXL3, LCOR, PPA1, FSTL1, EEIG1, ZNF611, PTPRA, DUSP2, PTPN13, SLC18A1, POLH, ADPRM, CORO2A, COX20, P2RY1, MBD2, ARRB2, JAG1, KLF3, NOTCH3, BTG2, TXNRD1, PRDX6, BICC1, ERN1, CYP2D7, WASF3, CENPN, ABCG1, SLCO5A1, SPIRE1, PIM1, KCTD3, GLB1L2, GDI2, PRKAB2, NUP93, GRK3, NHLH2, RGMB, GMPR, DGKE, ZBTB40, PSMA6, SPIN4, C12orf60, MCF2L, EDEM1, CCDC85B, C9orf72, ARRB1, GOLGA7B, RHOU, FBXO25, MLEC, ARMC12, NEK3, ELK4, ENAH, PLPP2, STAU2, SIN3A, RBBP7, NAP1L2, AFF4, GREM1, MEGF9, FZD5, SLC27A4, SEC24B, INPP5J, AHNAK, PDZD8, THAP2, TOX3, PLEKHH1, REXO2, COPS3, FNBP1L, LRIG1, CHRNA2, GRHL1, UNC119B, NFXL1, BCL9, NOTCH2, IRF2BP2, ALDH1A1, AHDC1, ZNF649, ZNF350, CHSY1, FSBP, IRX3, VLDLR, RNPEPL1, VSTM2L, NFU1, KRI1, RNF212, AGR3, SCRT1, E2F8, DHRS7, MRPS28, RUSC1, DPH6, NSMF, CNTRL, ROR1, ATP6V1C1, CTSL, PKDCC, SEMA3C, MAFB, YWHAQ, SWT1, MYL12A, HERC6, CLINT1, VCL, PEDS1, MAX, EHBP1, VTI1B, RCN2, C1orf21, SORD, MAF, GK5, A3GALT2, TFAP4, FZD6, TRAPPC11, RIMBP3B, HYAL3, DBI, FGD4, VEGFB, NETO1, SLC60A1, GRPR, KCNG1, INPP1, MIDEAS, THAP4, LDLRAD3, BACE2, SLC4A7, PKD2, CBFA2T2, BTD, RRAS2, PPFIBP2, CASZ1, MTRR, ADARB2, IFNGR2, PTGER2, CDR2L, LIPG, MCAT, GDPD1, TWSG1, REV3L, PLEKHB1, HOMER2, PRSS53, MALT1, CHMP4C, BHLHE40, EYA3, PSMG4, PLK2, TPRN, HBEGF, BNIP2, SAMD5, ADARB1, SOX9, AK4, ZNF532, AP2B1, PUM2, PCNX4, NXPE3, SCP2, AQP12B, FTL, SCARB1, SPSB3, NEFH, ATAD3A, PDE4DIP, MTM1, CHCHD4, NRXN2, RIC8B, IZUMO1, AKAP13, VPS35, ST6GALNAC1, NEDD9, RCOR3, MAP2K6, TEX10, CDO1, LRTM2, UBQLN1, PODXL2, TDRP, RGS3, ERCC2, DOCK4, APPBP2, PGM3, CDC7, FNIP2, IMPA1, PHLDB2, DENND4C, SH2D4A, P3H4, CALML4, RASSF3, BCL2L13, ZC3H12A, IMPDH1, SCAMP5, RPS6KA4, SNED1, NUDT4B, ELL2, ZNF579, ROGDI, ITM2A, RIMOC1, SPRY1, RPS6KA3, LPAR6, TSPAN8, KLF10, PLCXD2, ZNF473, CDC42SE2, CBX2, PIGH, COMMD5, PHGDH, MKNK2, BBS12, CLDN12, PIGY, NME4, RFC3, CTBS, RAP2B, MYCBP2, SNURF, SH3TC1, FAM43A, NEDD4L, NT5DC3, RTCB, BCAM, RAB11FIP3, ASH1L, CCDC77, ANKRD50, NEBL, KLF15, GNRH1, TSPAN13, RBM45, CDC42EP3, RANBP10, RUNDC3A, NFIX, TTC3, B3GALT4, NDRG1, BOK, PLPP1, SLC25A30, LY6E, CDYL2, THRB, TRNT1, FDX1, HMGXB3, FAM53B, PPP1R3B, NSMCE4A, OFD1, PTGER1, SMARCA1, RASA4B, GPR137C, MERTK, MAP3K20, ZNF615, PTGR1, PAFAH1B3, AP1B1, CACNG4, IL17RB, ZNF841, TM7SF2, FOXN2, NOB1, DUSP16, RANBP2, PVALEF, KNSTRN, RNF126, ATG4B, ERRFI1, FAS, S100A10, MTMR2, AIDA, TMPRSS2, MYO1G, IDH1, JPH1, CLIC1, TRERF1, IDI1, CEP170, CYTH1, STEAP1, AAMDC, KDM6B, PITPNB, IDH2, ZNF432, TUBA3D, AKTIP, CAMK1D, DCAF13, SGK1, GASK1B, MRM1, SAP30, PDE7A, TBC1D22B, SLC16A6, SLC39A10, CTSH, SRRM1, DIXDC1, CHMP1B, LYPLAL1, HSBP1L1, SIPA1, PDZRN3, MBOAT2, CDCA7L, TPST1, KIF16B, ZNF83, LIPH, HSD17B4, CAMKK1, MAP3K14, RASEF, ARID2, SLC19A1, ACSS1, LRRK1, CSGALNACT1, DNAJA2, MRPL58, TRAF4, FRK, AKT3, FAM47E-STBD1, EZR, TLCD5, TACC2, ECI2, LYSMD2, TMEM88, WDFY1, RAB3A, TBC1D8, NBL1, MBNL2, MAP2, PLEKHF2, TICAM1, CRYL1, MRPS26, OVOL2, CTPS1, ATP11B, RSPH1, SMOC2, SEMA4B, ZNF563, TAX1BP1, PHF19, MIA3, UBE2E2, TATDN2, SGMS2, NOL4L, KCMF1, ABHD2, PTGER4, FKBP1A, AFTPH, SACK1E, PUS3, PLA2G4B, IRF2BPL, AKR1C3, DPH3, ICE2, CLCN2, ALG13, SALL2, RAB4A, NAA38, KLHL31, INTS10, SALL4, NFIA, SRD5A1, TBC1D9B, PGBDF, CSRNP3, VGLL4, CHKA, CPAMD8, RFPL2, TIMM23B, PM20D2, CENPC, GREB1, CGN, LRRC31, HNF1B, RAB26, ZDHHC21, SLC20A1, KCTD15, GIT1, ZBTB10, SLAIN2, MRPL28, SLC35G5, NHEJ1, CD14, CDC42EP2, TPM1, LIMS3, SYNJ2, ZNF710, L3HYPDH, PPP1CB, PIGT, GLUD1, PTPRJ, IGSF9, FZD8, GDE1, PACSIN2, MYZAP, TRIM24, NETO2, ARID3A, TMEM150C, TSPAN1, SLC3A1, CLDN8, MNT, ANXA11, PDE8B, TUT7, KISS1R, CEP295NL, PDLIM7, CCDC89, GRHL2, SLC44A5, SIX4, USP33, PKM, ISX, WNT7B, EPHX1, SPDEF, TTC12, GPCPD1, SORBS2, ATP6V1F, PDP1, FERMT3, FBXO42, ITGA3, SSX2IP, SLC2A8, TMEM167B, CABLES1, TMEM61, PDK4, H1-3, GTPBP2, SAPCD2, SNX25, DYNLL1, TARP, EAF2, GNG5, CD302, KCNG3, DERL2, N4BP3, EEF2K, PIAS1, MYCL, EFNB2, EVX1, ZC3HAV1, STEAP4, NAPRT, SIGIRR, EPN3, MCTP2, PRKCD, TLCD1, FZD3, SLC23A3, TNRC18, TRPV6, ENDOD1, DIPK1A, RASD1, ZNF813, PRKAR2B, SERF1B, SLC44A4, FZD4, ZFYVE19, DDX24, FAAH, ABL1, CYB561A3, NCDN, NSDHL, TMEM138, SLK, TOLLIP, ABTB2, COBL, LRRN4CL, JMJD7, CITED2, DDN, TRANK1, ANKRD13B, FAM13C, TEF, LCLAT1, MAPKAPK2, KDM6A, FBXW2, KLK2, USP28, MAP9, PPP1R3C, KYAT3, BMPR1B, B3GALT5, ANKH, RDH10, CIB4, VCF1, SLC36A4, WNT10B, MICALL2, NPRL2, LMO7, KIAA0232, ISG15, UPK3A, CCDC25, TUFT1, PPP2CB, OTULINL, PLA2G7, CRIM1, EPHB6, CNNM1, SRGAP2C, SLC46A1, ANKRD29, KCNK3, ILRUN, PIKFYVE, ATRNL1, NUDT16, WDR37, MBOAT7, ANK3, THUMPD1, CEMP1, NFIL3, CDH1, ZNF395, AMIGO2, JADE2, CACYBP, C11orf58, SLC25A25, KDM7A, ZDHHC6, NSMAF, YPEL2, SLIT1, ASRGL1, TMEM184A, CFAP69, ERGIC1, PLXNB2, ZBTB16, PXN, MMP28, SLC24A2, DLGAP1, TP53INP1, ID4, ELF3, SLC38A11, DNASE2B, HIPK2, CBLL1, SOS2, RAI2, NRCAM, ANTXR2, DDIT4, GOLGA6L22, KIAA1549, BEND4, P2RY11, FAM110B, KCNC4, SSBP3, FABP5, WNK4, OTULIN, ALDH3B2, GNB1, TUBA4A, JMY, KMT5C, KLK4, PMEPA1, MSI2, LIMS1, PPP3CA, FOLH1, SSR3, ARSG, FBXL14, MEX3B, PDLIM3, CRY2, ABCA5, SHOX2, SGSM3, CSK, MPDZ, KCNMA1, DPYSL3, MORF4L2, RCOR1, ITGAV, THRAP3, PWWP2B, PLEKHN1, MAP2K3, AMOTL1, LIFR, PPP1R9B, NCKAP1, EDC3, PIK3R1, RPUSD1, TNNT2, RNF103, MCEE, PEA15, CNN3, NKX2-2, MARVELD1, BIK, CCDC88B, TTC21B, IWS1, KRT8, AR, H4C16, KLLN, CISD3, SIX1, HDAC1, DSP, CMC2, WASHC2C, ARHGAP27, CDC42BPG, SOBP, ABHD4, CSRP1, TBC1D4, WRNIP1, TSKU, ZNF581, BMP7, ARHGAP6, REEP3, GPATCH2L, AEN, HNRNPA1L2, EEF1AKMT3, UBTF, KLHL21, PFKFB2, COPS7A, CHPT1, ZNF765, CYB5A, RHOBTB3, NDUFC1, PCSK6, AQP12A, SNORC, HSPE1, SOCS2, NAMPT, ZNF525, PACS1, ARCN1, OLA1, CWH43, SAMD10, LOXL1, PHF6, ZFP36L1, TMTC2, ZNF589, DVL1, QDPR, SASH1, USP53, TMEM164, ATP2A3, ANKRD34A, PPM1H, FFAR2, AMACR, ZFAND5, PDHA1, PPP1R14B, RAB9A, SIK1, CHDH, IQANK1, ZNF638, MTSS2, C1QTNF6, KLF6, TMEM121B, LGALS8, GLUD2, KIF20A, CDON, CRISP3, MT2A, UGCG, SLC33A2, CEBPA, LRRC45, ACSL3, OTUD7B, RAD51AP1, SNRPB2, GTF3C6, WWC1, TNFSF15, MED17, TRIO, GALNT1, ACADM, KAZALD1, ATAD2, NFKBIA, SPATA6L, NAPEPLD, ANKRD28, LDLRAD4, NAGK, B4GALT1, GADD45G, FBRSL1, PDK2, RAPGEF5, HOXB13, UGDH, SHOC2, GADD45A, ZNF768, MEAF6, ELOVL2, MACIR, NKX3-1, RASSF7, TMEM120A, SURF6, RGPD5, SCAND3, SMPDL3B, MGME1, MINDY4, SAMD13, HEMK2, FIZ1, MACF1, CYP1A1, ILDR1, ZRANB1, CBX6, SEC14L2, PRAC1, TPM2, ANXA3, NCAPD3, DDAH2, TERF1, PEX2, PROM2, EXPH5, GDPD5, JADE1, POU5F1, ITPR3, NFIB, DPP7, DHX8, RNF103-CHMP3, ASCC3, PLEKHM3, LRRFIP2, SLC45A3, CXADR, MRPL42, RDH11, MAP1B, BMPR2, COX17, ACYP1, H2AJ, RORA, HDAC4, CACNA2D1, ORC6, EME2, PLPP6, SIGMAR1, ZNF792, TMCC3, OCRL, THRA, ASPH, GCNT1, ATOH8, MGLL, C8orf44-SGK3, RPS27A, PKP1, UNC5A, CKB, SOX13, DAPK1, LMCD1, EIF4EBP1, RNF115, INSYN2B, CERS6, KLK15, FNDC10, MTMR9, SELENOP, SRGAP2, KIF12, ATXN2, PICALM, B4GALNT3, BCL3, HS3ST1, RCBTB1, IQSEC1, ANKS6, ZNF652, ARHGAP26, TMSB4X, EML4, POP1, BTAF1, VPS37C, PIK3C2A, ZNF577, NKPD1, SLC7A2, CREB3L4, WDFY3, C1QTNF8, SLC36A1, BLNK, DISP3, OVOL1, JUP, ACTN1, PAIP2B, TPCN1, FGFR1, GATA2, TAX1BP3, SFTPA2, BLM, NEFL, PDGFB, SLC10A5, BBX, STEAP2, PRAG1, VWA1, ABCC3, ZNF467, SLC12A2, CCNO, RAB20, ANG, RALY, COLEC12, PTCH1, SEPTIN9, NOC2L, RAD54B, FBXO38, FLNB, TMEM132A, PREP, FMC1-LUC7L2, PTPN21, CMBL, TNS2, HOXA2, RIPK2, ANKMY2, SMN2, ENPP5, TMEM45B, MAPK6, PYROXD2, ARHGAP5, PRIM1, TMEM65, B2M, PWWP3B, HOXA6, CGRRF1, PKP3, IRX4, SLC25A13, PPM1B, MTX2, KANSL1L, ORC5, SPTBN1, INIP, FAM216A, ADAM10, POLR1G, DOCK5, CRELD1, NIPAL2, SAMD8, GLO1, TMEM97, DACT2, NCOA3, CRYBA2, GOT1, PHF7, LGALS3BP, TMEM86B, SLC29A1, DBP, HS6ST1, ELOVL5, PDLIM5, CROT, DEPTOR, ELOVL7, MOGAT2, IHH, FBP1, ZNF287, TCF12, POLR1C, SLC52A3, VARS2, RPS6KA2, IGFBP2, RAB6D, SEC11C, TEX29, NLE1, SLC2A4RG, PSMD8, CAMKK2, SEC14L1, MATK, NT5DC1, MRPL33, PLPP5, TRIB2, LRP1, ZNF331, PYCR1, SURF2, ZNF576, SMOX, SYT7, SDC4, PRKCI, ANKRD13A, TSC22D4, TMEM178B, NDFIP2, EEFSEC, GCOM1, DCAF6, SETD7, CREB3L2, HAGHL, C1orf115, MYC, LONP2, TFDP2, LCP1, PYURF, TOR1B, KLF5, UNC93B1, VPS37B, RGS17, MICOS10-NBL1, CIMIP2A, GNAQ, WDR4, CENPO, SLC15A2, RBMXL1, RBM47, ALDH1A3, SIRAL1, IKBKB, RAP1A, ARHGAP17, CD99, DIMT1, PHC1, CLGN, PCNX1, NUDT9, MME, ORAI3, BRSK2, NAA16, SGSM1, GRB10, LRP11, KLHL20, DMGDH, COL9A2, SETBP1, RNASE4, MICU2, KCTD9, GAS2L1, FKBP5, ITPRID2, COPRS, PIK3AP1, CAMSAP2, CNDP2, TRNP1, SMN1, WDR12, GSPT1, OAF, MTCL1, SETD3, SIM2, ABCC4, WASHC3, HACD2, GCLC, SEPTIN5, DNM1L, RAB27B, THOC5, PYGM, CNTN3, HPGD, CNPPD1, ENC1, SLC25A37, GNAI1, ACKR3, FRYL, PALS1, SLC2A12, TSPAN3, YTHDF1, CATSPERZ, AP1S3, CARMIL1, CEP350, MPC2, NEURL1B, PRDX5, F3, PTGES, PPP6R3, GALNT3, POLI, PLCB3, ZNF189, TNS3, SAXO4, CDH26, RFX6, SLC17A4, S100A13, SHH, NOLC1, PCDH1, MPHOSPH9, AMPD2, TSC22D1, TBCEL, IRX5, RTRAF, CHADL, SLC9A7, ATOX1, SLC30A4, VILL, PRMT2IP, CYP2J2, CHRM1, MTRFR, BKGD, SMURF2, GPR153, DDI2, SNRPN, SLC35F2, RDX, DZIP1, SPOCK1, TRAF1, CDK18, SMS, MRPL4, CACNA1H, RNF19A, PNPO, VASN, TDRKH, USP54, GNG4, GALNT18, TCAP, SAAL1, ESYT1, LONRF2, MROH6, SERTAD2, NKIRAS1, GCFC2, POU5F1B, NUDT4, FBXL22, SPECC1L, ZFHX4, PYCR3, PGAP6, ACE, CAPN5, PRKACB, GPX4, B3GAT1, TUSC3, DECR2, TRIT1, LEPROT, HOXC9, MFSD6, PTMS, TREX1, CSNK1A1, MMAA, ADRB2, CAMK2N1, AIF1L, SPG21, PRKCA, TM9SF3, HMGCR, SLC1A5, GDPGP1, TRAF5, ADAMTS3, CARD9, ZBTB20, SLC25A33, CRAT, ZNF518B, THYN1, PGRMC2, ATP5F1D, TJP1, KCNH2, FOXP4, GPR160, AKAP12, NAP1L4, NUDT14, PMS1, EHD1, BIRC5, MLLT3, PREPL, UNC80, KLHL17, ALG3, COX5A, TBC1D15, BRAT1, PPT2, HNRNPH2, MICAL1, TAF1D, EFR3A, REEP2, NAB2, ADGRB2, FAM174B, MPHOSPH10, ENTR1, PACSIN1, SSBP4, EPN2, PTPN9, ERG, MPZL1, HID1, HDAC10, ZNF18, TIGD6, CD9, C2orf76, TRIM33, ATP7B, DOK3, ITPKB, HERC3, SRGAP2B, HMGB3, AHCYL2, HSD17B11, ENTREP3, SACK1F, MGP, ZNF696, POLR3E, LUC7L2, FIBP, RAPSN, PARP11, TMED3, KLF7, SUCO, TWF2, MEX3A, ZNF30, INHBB, MICAL2, SCGN, COMMD1, SMAD4, STBD1, VPS26B, DHX32, FAM222A, SATB1, RHOB, DOCK10, ECH1, GTF3A, ZDHHC13, SCRIB, TMEM8B, AVIL, ZDHHC9, SNAPC4, SLC12A7, NEU1, IGSF21, SPACDR, EHMT2, LRATD1, G0S2, INTS6, LAG3, CA8, CA12, SLF2, MYBPC1, PLEC, CFAP20, RITA1, GPT2, THEM6, SLC25A10, CSRP2, SNX22, VWA2, NHERF1, GOLGA4, SELENBP1, CYTH3, PARK7, NUDT3, MKLN1, ATP1A1, ANKRD18B, CTNNBL1, IDUA, SCN4B, PTK7, F2RL1, JMJD7-PLA2G4B, FRMD4A, YIPF2, SMAD7, SND1, RBBP8NL, NPFF, TOR1AIP2, TTC39C, NCOR1, LTA4H, NAALAD2, AP1S2, ACER3, APELA, ELK1, ZNF761, AFG2B, LRCH4, APP, MBOAT1, ZNF503, MLXIP, TESK2, FECH, IQCB1, NAF1, SPATA13, LENG9, LAMC1, RASSF10, GAB1, ANKRD46, TMEM41A, ARL8B, MAPK12, ZBTB24, ANXA2R, SERF1A, CCDC28B, AUTS2, MYBBP1A, RNF141, PPM1K, TBX1, GMPS, VAMP1, ZNF22, CYP2U1, ZBTB18, CACNB3, ASIC1, LRATD2, CD24, FBXW11, UBE3A, MED30, AGRN, ITPRIP, LNX2, RNF14, RFESD, WIPI1, CRYBG3, ZFTA, CLDN4, IL20RA, ZNF614, CRACR2B, MAP2K4, H4C2, KLK3, NAXE, TCAF1, ADO, BZW2, SAMD11, PRKX, FKBP4, ITGB1, TAPBP, EXOSC5, PMS2, RPS21, LDB3, MS4A8, TNFSF10, NOP16, BSG, NIBAN2, FKBP2, PWP1, SHB, NEURL3, ZNF823, PER1, ACAD8, GPR149, POU2AF3, SPATA32, TRPM4, POPDC1, ZBTB42, GLT8D1, SLFN5, ELF2, HGF, KCNN2, AGPAT5, GBF1, PARVA, TMEM266, GOLGB1, F5, NISCH, TSPYL4, ZCRB1, ANXA2, PRXL2A, RAP1B, SLC26A2, KIF22, TXNL4B, ZNF273, HLCS, ESRP2, KPTN, FAM174C, MYT1, CMTM7, PPM1E, ELMO2, ABR, ZFHX3, ARHGAP28, JTB, SLC35B4, TAF15, FHDC1, TOX2, KCNK7, PHACTR4, TCTA, ABCB6, ZNF613, EGFR, MOSMO, GIPC1, IER3IP1, NAPA, TCEA3, CCDC117, HSPG2
Column: srep33510-s1.xls-2h_RPKM0_5_FC0_585_FDR0_01-Symbol
Caption: Supplementary Dataset 1

Paper: PMC5027586
